Paper: PMC7870065
Gene lists read by software from the paper's tables and supplementary files (Rummagene). Names were converted to human gene symbols, whatever the organism studied; row order is not kept.

Column: pone.0246048.s008.xlsx-Sheet1-Gene
Caption: oncogenic and 47 were actionable, i.e., indication for selection of a targeted anticancer drug (**S8 Table**)  Clinical actionability.(XLSX)  Click here for additional data file
Genes (272): ABL1 ACVR2A ADAMTS20 ADGRL3 AFF1 AFF3 AKAP9 AKT1 AKT3 ALK AMER1 APC AR ARID1A ARID2 ASXL1 ATM ATR ATRX AURKB AURKC AXL BAP1 BCL11A BCL11B BCL2 BCL2L2 BCL9 BCR BIRC3 BLNK BMPR1A BRAF BRCA1 BRCA2 BRIP1 BTK CARD11 CBL CD79A CDH1 CDH2 CDH5 CDK12 CDK6 CDKN1B CDKN2A CEBPA CHEK2 CIC COL1A1 CREBBP CRTC1 CSF1R CSMD3 CTNNB1 CYP2D6 DCC DDR2 DICER1 DNMT3A DPYD DST EGFR EP400 EPHA3 EPHA7 EPHB1 EPHB4 EPHB6 ERBB2 ERBB3 ERBB4 ERCC3 ERCC5 ERG ESR1 ETS1 ETV1 EZH2 FANCA FANCC FANCD2 FANCF FANCI FBXW7 FGFR1 FGFR2 FGFR3 FGFR4 FLI1 FLT1 FLT3 FLT4 FOXP1 FOXP4 GATA1 GATA2 GATA3 GNA11 GNAQ GNAS GRM8 GUCY1A2 HRAS IDH1 IGF1R IGF2R IKBKB IKBKE IKZF1 IL7R IRF4 IRS2 ITGA10 ITGB2 ITGB3 JAK1 JAK2 JAK3 KAT6A KAT6B KDM5C KDR KEAP1 KIT KMT2A KMT2C KNL1 KRAS LCK LIFR LPP LRP1B MAGEA1 MAGI1 MAP2K1 MAP2K2 MAP2K4 MARK1 MARK4 MET MITF MLH1 MLLT10 MMP2 MN1 MPL MSH2 MSH6 MTOR MTR MUC1 MUTYH MYCN MYD88 MYH11 MYH9 NCOA1 NCOA2 NF1 NF2 NFE2L2 NIN NLRP1 NOTCH1 NOTCH2 NOTCH3 NOTCH4 NRAS NSD1 NTRK2 NTRK3 NUMA1 NUP214 NUP98 PAK3 PALB2 PARP1 PAX7 PAX8 PBRM1 PBX1 PDE4DIP PDGFB PDGFRA PDGFRB PER1 PHOX2B PIK3C2B PIK3CA PIK3CB PIK3CD PIK3CG PIK3R1 PIK3R2 PIM1 PKHD1 PLCG1 PLEKHG5 PML PMS2 POLE POU5F1 PPARG PPP2R1A PRDM1 PRKDC PTCH1 PTEN PTPN11 PTPRD PTPRT RAD51C RARA RB1 RECQL4 REL RET RHOA RNF213 RNF43 ROS1 RPS6KA2 RRM1 RUNX1 RUNX1T1 SDHA SDHD SEPTIN9 SETD2 SH2D1A SLX4 SMAD4 SMARCA4 SMARCB1 SOCS1 SOX11 STK11 STK36 SYK SYNE1 TAF1 TAF1L TAL1 TBX22 TCF12 TCF3 TCF7L2 TERT TET2 TGM7 THBS1 TLR4 TLX1 TNFAIP3 TNK2 TP53 TPR TRIM24 TRIM33 TRIP11 TRRAP TSC1 TSC2 TSHR UBR5 VHL WAS WT1 XPO1 ZNF521

Column: pone.0246048.s006.xlsx-Supp_Table_S6_A_NGS-Gene
Caption: 2. NGS Run Statistics are provided in S5 Table. Sample-wise variants are provided in **S6 Table**  Sample-wise distribution of variants.(XLSX)  Click here for additional data file
Genes (54): AKT1 ALK APC ARID1A ATR ATRX BRAF BRCA1 BRCA2 CCND1 CCND3 CCNE1 CDK12 CREBBP CTNNB1 EGFR ERBB2 FANCA FANCD2 FANCI FBXW7 FGF3 FGFR2 FLT3 GNA11 GNAS IDH1 JAK1 KIT KRAS MAP2K1 MET MLH1 MSH6 NBN NF1 NOTCH1 NOTCH2 NOTCH3 NRAS NTRK1 NTRK3 PDGFRA PDGFRB PIK3CA PIK3R1 PMS2 PTCH1 RET SLX4 STK11 TP53 TSC1 TSC2

Column: pone.0246048.s004.xlsx-Sheet1-Gene_List
Caption: anticancer agents in an off-label setting. Details of the gene panel are provided in **S4 Table**  Next Generation Sequencing (NGS) targeted 452 gene panel.(XLSX)  Click here for additional data file
Genes (450): ABL1 ABL2 ACVR2A ADAMTS20 ADGRA2 ADGRB3 ADGRL3 AFF1 AFF3 AKAP9 AKT1 AKT2 AKT3 ALK AMER1 APC AR ARAF ARID1A ARID2 ARNT ASXL1 ATF1 ATM ATR ATRX AURKA AURKB AURKC AXL BAP1 BCL10 BCL11A BCL11B BCL2 BCL2L1 BCL2L2 BCL3 BCL6 BCL9 BCR BIRC2 BIRC3 BIRC5 BLM BLNK BMPR1A BRAF BRCA1 BRCA2 BRD3 BRIP1 BTK BUB1B CARD11 CBL CCND1 CCND2 CCND3 CCNE1 CD79A CD79B CDC73 CDH1 CDH11 CDH2 CDH20 CDH5 CDK12 CDK2 CDK4 CDK6 CDK8 CDKN1B CDKN2A CDKN2B CDKN2C CEBPA CHEK1 CHEK2 CIC CILK1 CKS1B CMPK1 COL1A1 CRBN CREB1 CREBBP CRKL CRTC1 CSF1R CSMD3 CTNNA1 CTNNB1 CYLD CYP2C19 CYP2D6 DAXX DCC DDB2 DDIT3 DDR2 DEK DICER1 DNMT3A DPYD DST EGFR EML4 EP300 EP400 EPHA3 EPHA7 EPHB1 EPHB4 EPHB6 ERBB2 ERBB3 ERBB4 ERCC1 ERCC2 ERCC3 ERCC4 ERCC5 ERG ESR1 ETS1 ETV1 ETV4 ETV5 EXT1 EXT2 EZH2 FANCA FANCC FANCD2 FANCF FANCG FANCI FAS FBXW7 FGF19 FGF3 FGFR1 FGFR2 FGFR3 FGFR4 FGR FH FLCN FLI1 FLT1 FLT3 FLT4 FN1 FOXL2 FOXO1 FOXO3 FOXP1 FOXP4 FZR1 G6PD GATA1 GATA2 GATA3 GDNF GNA11 GNAQ GNAS GRM8 GUCY1A2 H3-3A H3C2 HCAR1 HIF1A HLF HNF1A HOOK3 HRAS HSP90AA1 HSP90AB1 IDH1 IDH2 IGF1R IGF2 IGF2R IKBKB IKBKE IKZF1 IL2 IL21R IL6ST IL7R ING4 IRF4 IRS2 ITGA10 ITGA9 ITGB2 ITGB3 JAK1 JAK2 JAK3 JUN KAT6A KAT6B KDM5C KDM6A KDR KEAP1 KIT KLF6 KMT2A KMT2C KNL1 KNSTRN KRAS LAMP1 LCK LIFR LPP LRP1B LTF LTK MAF MAFB MAGEA1 MAGI1 MAGOH MALT1 MAML2 MAP2K1 MAP2K2 MAP2K4 MAP3K7 MAPK1 MAPK8 MARK1 MARK4 MAX MBD1 MCL1 MDM2 MDM4 MED12 MEN1 MET MITF MLH1 MLLT10 MMP2 MN1 MPL MRE11 MSH2 MSH6 MTOR MTR MTRR MUC1 MUTYH MYB MYBL1 MYC MYCL MYCN MYD88 MYH11 MYH9 NBN NCOA1 NCOA2 NCOA4 NF1 NF2 NFE2L2 NFKB1 NFKB2 NIN NKX2-1 NLRP1 NOTCH1 NOTCH2 NOTCH3 NOTCH4 NPM1 NRAS NRG1 NSD1 NSD2 NTRK1 NTRK2 NTRK3 NUMA1 NUP214 NUP98 NUTM1 PAK3 PALB2 PARP1 PAX3 PAX5 PAX7 PAX8 PBRM1 PBX1 PDE4DIP PDGFB PDGFRA PDGFRB PER1 PGAP3 PHOX2B PIK3C2B PIK3CA PIK3CB PIK3CD PIK3CG PIK3R1 PIK3R2 PIM1 PKHD1 PLAG1 PLCG1 PLEKHG5 PML PMS1 PMS2 POLE POT1 POU5F1 PPARG PPP2R1A PRDM1 PRKACA PRKACB PRKAR1A PRKDC PSIP1 PTCH1 PTEN PTGS2 PTPN11 PTPRD PTPRT RAC1 RAD50 RAD51 RAD51B RAD51C RAD51D RAF1 RALGDS RARA RB1 RECQL4 REL RELA RET RHEB RHOA RHOH RICTOR RNASEL RNF2 RNF213 RNF43 ROS1 RPS6KA2 RRM1 RSPO2 RSPO3 RUNX1 RUNX1T1 SAMD9 SBDS SDHA SDHB SDHC SDHD SEPTIN9 SETD2 SF3B1 SGK1 SH2D1A SLX4 SMAD2 SMAD4 SMARCA4 SMARCB1 SMO SMUG1 SOCS1 SOX11 SOX2 SPOP SRC SSX1 STAT3 STK11 STK36 SUFU SYK SYNE1 TAF1 TAF1L TAL1 TBX22 TCF12 TCF3 TCF7L1 TCF7L2 TCL1A TERT TET1 TET2 TFE3 TGFBR2 TGM7 THBS1 TIMP3 TLR4 TLX1 TNFAIP3 TNFRSF14 TNK2 TOP1 TP53 TPR TRIM24 TRIM33 TRIP11 TRRAP TSC1 TSC2 TSHR U2AF1 UBR5 UGT1A1 USP9X VHL WAS WRN WT1 XPA XPC XPO1 XRCC2 ZNF384 ZNF521
